Paper: PMC12309687
Source: Rummagene, which extracts columns of genes from supplementary tables. Genes are given as human symbols even where the study used another organism, and not in the table's order.

Column: sciadv.adw4406_sm.pdf-17-TRIM35
Genes (11): CHD5, CLCN5, CTRB2, DNASE1, ELAC2, ERBB3, GRIP2, NLRP12, PKN1, RPL22, SLC6A13

Column: sciadv.adw4406_sm.pdf-20-ZNF277
Genes (8): GIMAP7, MPRIP, NPTX2, OPCML, SCN5A, SNX29, TRRAP, VSTM2A

Column: sciadv.adw4406_sm.pdf-22-FBXL17
Genes (6): ADAMTS3, ASRGL1, GPSM1, PDZD7, RAB1A, TTF1
